Source: Rummagene, which extracts columns of genes from supplementary tables. Genes are given as human symbols even where the study used another organism, and not in the table's order.

Genes (178): ETV6, ELL2, FAF1, COPS5, HSP90AB1, PLEKHA7, AGFG1, TRMU, GOT2, TRIM4, METTL18, AUTS2, TERF2IP, TCEAL4, ATP5MF-PTCD1, DCN, LSM5, MME, VBP1, COX7A2L, PDIA3, MRPS14, MRPL22, EIF2A, TAX1BP1, ATP6V1E1, UTP11, DYNLL1, BFAR, CORO1C, RACK1, TMSB15B, CYB5R4, SLC4A1AP, MAP3K13, TSPAN9, RANGRF, SSR1, EVI2A, KIAA0825, HNRNPH1, MRPS28, PSMA6, CAV1, KDM3B, PUM1, OCIAD2, IL2RG, IPO8, TMEM167A, RTRAF, PSMA7, SSBP1, VPS29, RBM25, ZC3H11A, SLU7, SORBS2, ARL1, DDX6, UBQLN4, NARS2, COX7A2, SNRPE, RTN4, STARD7, CFL2, CALU, SLC25A35, DUSP16, INTS12, MCTS1, AGBL1, KCTD9, MXI1, SYN3, RFC4, PRIM1, GRB2, RPL11, COPZ1, SEC11A, RABIF, SETD5, MED13L, FDFT1, CLTA, RPL23, CD47, ODC1, SNX3, YBX1, FTH1, ZRANB2, ACIN1, TRIP11, ATRX, SUB1, ALDH9A1, PLCB1, PAICS, DHFR, KDM5A, PARP1, RPF2, DDX24, SNRPB2, EIF4B, PLPP1, SAP18, NBEA, MRPS35, RPL35A, SENP7, CFDP1, ATP5PO, ATP5MF, CGGBP1, MAP1B, DPAGT1, XPO5, MAP3K4, NIT2, JUN, SARNP, CIRSR, SVIL, LRRFIP2, KIF23, DAZ2, EMP1, PGPEP1, SCNM1, GALNT2, HMGB1, RHEB, PSMD4, COX6B1, SSR3, PAIP1, POLR2B, MRPL42, ORC5, ANK2, SYNJ2BP-COX16, SETD2, PAFAH1B2, SUPT4H1, TCTA, SPP1, TIMP3, PCBD2, ADAM10, CAP1, DPM1, DIAPH3, DDX5, KCTD1, KLHDC8A, MRPS27, OXSR1, USP1, USP9X, RDH11, PRPF40A, MPHOSPH6, SF3B1, TSPYL5, SNUPN, EED, ABRAXAS1, ARCN1, SERP1, CD44, TPRKB, TNFAIP8L2-SCNM1, UFC1, EMC3
Column: srep43023-s3.xls-Supp_Table_6-Unnamed_2; srep43023-s2.xls-Supp_Table_1-Supplemental_Table_1_List_of_genes_identified_through_enrichment_of_GSEs_in_BrdU_suicide_selection_screen
Caption: Supplementary Dataset 2

Paper: PMC5320502
